Paper: PMC13316503
Gene lists read by software from the paper's tables and supplementary files (Rummagene). Names were converted to human gene symbols, whatever the organism studied; row order is not kept.

Column: mmc3.xlsx-Sheet1-Unnamed_10
Genes (147): AAK1, ACACB, ADRB1, AKR1B1, AKR1C1, AKR1C2, AKR1C3, AKT1, ALOX12, ANPEP, APEX1, AURKA, AURKB, AVPR1B, BACE1, BLM, BMP2K, BRAF, C5AR1, CA1, CA12, CA13, CA14, CA2, CA3, CA4, CA5A, CA5B, CA6, CA7, CA9, CAPN1, CBX4, CCNA1, CCNA2, CCND1, CDC25B, CDC25C, CDK1, CDK2, CDK4, CHRNB4, CLK4, CSNK2A1, CSNK2B, CTSD, CTSS, CXCR4, CYP3A4, DAO, DPP8, DPP9, DUSP3, DYRK1A, EGFR, EPHB4, ERAP1, ERBB2, ERN1, ESR1, ESR2, F13A1, FAP, FCGRT, FGR, FLT4, FPR1, GBA2, GGPS1, GHSR, GLRA1, GLS, GPBAR1, GPR35, GPR55, GRB2, GRIN1, GRK5, GSK3B, GSR, GUSB, HDAC8, HPGD, HSD17B10, HSD17B3, HSPA1A, HTR2C, IGF1R, INSR, ITGB1, KCNA3, KDM1A, KDR, KIF11, KLF5, LDHB, LGALS3, LYN, MAOA, MAP2K2, MAP3K8, MAP4K4, MDM4, MET, METAP2, MIF, MMP12, NR1I2, NR3C2, NR4A1, NTRK3, NUAK1, PDE11A, PDGFRB, PIN1, PKMYT1, PKN1, PKN2, PLAU, PLK1, PLK4, PRCP, PSMB1, PTGER1, PTK2, PTPN11, QRFPR, RORB, RPA1, RPS6KA1, SLC1A3, SLC2A1, SLC6A5, SQLE, SRC, SRD5A1, TDP1, TEK, TFPI, THRA, TOP1, TOP2A, TRIM24, TTR, TYRO3, XDH, ZAP70

Column: mmc3.xlsx-Sheet1-Unnamed_11
Genes (183): AAK1, ACHE, ACVR1B, ADAM10, AKR1B1, AKR1C1, AKR1C3, AKT1, ALDH2, ALOX12, APEX1, AURKA, AURKB, BACE1, BLM, BMP2K, BRAF, C5AR1, CA1, CA12, CA13, CA14, CA2, CA3, CA4, CA5A, CA5B, CA6, CA7, CA9, CACNA1B, CAPN1, CBX4, CCNA1, CCNA2, CCND1, CDC25B, CDC25C, CDC7, CDK1, CDK2, CDK4, CDK5, CDK5R1, CHRM1, CHRM5, CHUK, CLK4, COMT, CSNK2A1, CSNK2B, CTSD, CTSS, CYP17A1, CYP3A4, DAO, DHFR, DPP8, DPP9, DRD1, DUSP3, EGFR, EGLN1, EPHB4, ERAP1, ERBB2, ERN1, ESR1, ESR2, F13A1, F2R, FAP, FCGRT, FGFR1, FGR, FLT3, FLT4, FPR1, GABRA1, GBA2, GGPS1, GLRA1, GLS, GPBAR1, GPR35, GPR55, GRB2, GRK5, GSK3B, GSR, GSTP1, GUSB, HDAC1, HDAC10, HDAC2, HDAC5, HDAC8, HDAC9, HIF1A, HPGD, HSD17B10, HSD17B3, HSP90AA1, HSPA1A, HTR2B, HTR2C, HTR3A, IGF1R, INSR, ITGB1, ITK, JAK1, JAK2, KCNA3, KDM1A, KDR, KLF5, LDHB, LGALS3, LRRK2, LYN, MAOA, MAP2K2, MAP3K11, MAP3K8, MET, MIF, MMP1, MMP12, MMP2, MMP9, NFE2L2, NFKB1, NR1I2, NR3C2, NR4A1, NTRK3, NUAK1, PDE11A, PDGFRB, PIN1, PKMYT1, PKN1, PKN2, PLA2G10, PLK1, PLK4, PNP, PRCP, PRKD1, PSMB1, PTGER1, PTGS2, PTK2, PTPN1, QRFPR, RET, RORB, RPA1, SEM1, SERPINE1, SLC1A3, SLC2A1, SLC6A5, SQLE, SRC, SRD5A1, SRD5A2, STING1, TACR2, TBXA2R, TDP1, TEK, TFPI, THRA, TOP1, TOP2A, TRIM24, TTR, TYK2, VEGFA, XDH, ZAP70

Column: mmc3.xlsx-Sheet1-Unnamed_12
Genes (158): AAK1, ACACA, ACACB, ADAM10, ADRB1, AKR1B1, AKR1C1, AKR1C3, AKT1, ALOX12, ANPEP, APEX1, AURKA, AURKB, AVPR1B, BACE1, BCL2, BLM, BMP2K, BRAF, C5AR1, CA1, CA12, CA13, CA14, CA2, CA3, CA4, CA5A, CA5B, CA6, CA7, CA9, CAPN1, CBX4, CCNA1, CCNA2, CCND1, CDC25B, CDC25C, CDK1, CDK2, CDK4, CDK5, CDK5R1, CHRM5, CHRNB4, CHUK, CLK4, CSNK2A1, CSNK2B, CTSD, CXCR4, CYP3A4, DAO, DPP8, DPP9, DUSP3, EGFR, EGLN1, EPHB4, ERAP1, ERBB2, ERN1, ESR1, ESR2, F13A1, FAP, FCGRT, FGR, FLT4, FPR1, GABRA1, GBA2, GHSR, GLRA1, GLS, GPBAR1, GPR35, GPR55, GRIN1, GRK5, GSK3B, GSR, GUSB, HDAC8, HPGD, HSD17B10, HSD17B3, HSP90AA1, HSPA1A, HTR2C, IGF1R, INSR, ITGB1, KCNA3, KDM1A, KDR, KIF11, KLF5, LDHB, LGALS3, LYN, MAOA, MAP2K2, MAP3K8, MCL1, MET, METAP2, MIF, MMP12, MTOR, NR1I2, NR3C2, NR4A1, NTRK3, NUAK1, P2RX4, PDE11A, PDGFRB, PIN1, PKMYT1, PKN1, PKN2, PLAU, PLK1, PLK4, PRCP, PSMB1, PTGER1, PTGS2, PTK2, PTPN11, QRFPR, RORB, RPA1, RPS6KA1, SERPINE1, SLC1A3, SLC2A1, SLC6A5, SQLE, SRC, SRD5A1, TDP1, TEK, TFPI, THRA, TNNC1, TNNI3, TNNT2, TOP1, TOP2A, TRIM24, TTR, TYRO3, XDH, ZAP70

Column: mmc3.xlsx-Sheet1-Unnamed_13
Genes (158): AAK1, ABCC1, ACACA, ACACB, ADAM10, ADRB1, AKR1B1, AKR1C1, AKT1, ALOX12, APEX1, AURKA, AURKB, BACE1, BCL2L1, BMP2K, BRAF, C5AR1, CA1, CA12, CA13, CA14, CA2, CA4, CA5A, CA5B, CA6, CA7, CA9, CAPN1, CBX4, CCNA1, CCNA2, CCND1, CCNE1, CDC25B, CDC25C, CDK1, CDK2, CDK4, CDK5, CDK5R1, CFTR, CHRM5, CHRNB4, CHUK, CLK1, CLK4, CSNK2A1, CSNK2B, CTSD, CYP1A2, CYP3A4, DAO, DPP7, DRD2, DUSP3, EGFR, EPHB4, ERAP1, ERBB2, ERN1, ESR1, ESR2, F13A1, FCGRT, FGR, FLT4, FNTA, FNTB, FPR1, GALNT10, GALNT14, GALNT2, GLRA1, GLS, GPBAR1, GPR17, GPR35, GPR55, GRK5, GSK3B, GSR, GUSB, HDAC8, HPGD, HSD17B10, HSD17B3, HSP90AA1, HSPA1A, HTR2C, HTR3A, IGF1R, INSR, KDR, KIF11, KLF5, LDHB, LGALS3, LYN, MAOA, MAP2K2, MAP3K11, MAP3K8, MDM4, MET, METAP2, MIF, MMP12, NFE2L2, NOS2, NR1I2, NR3C2, NR4A1, NTRK3, NUAK1, P2RX4, PDE11A, PDE3A, PDE3B, PDGFRB, PIK3R1, PKN1, PLAU, PLK1, PLK4, PRCP, PSMB1, PTGER1, PTGS2, PTK2, PTPN1, PTPN11, QRFPR, RORB, RPS6KA1, SCD, SCN3A, SERPINE1, SLC2A1, SLC6A5, SQLE, SRC, TACR2, TDP1, TEK, TERT, TFPI, THRA, TNNC1, TNNI3, TNNT2, TOP1, TOP2A, TRIM24, TTR, XDH, ZAP70
